Source: Rummagene, which extracts columns of genes from supplementary tables. Genes are given as human symbols even where the study used another organism, and not in the table's order.

Genes (19): APOH, ATRN, AZGP1, CD14, CD163, CTSD, ICAM1, IL18BP, IL6ST, LEPR, LRG1, LUM, MMRN1, ORM1, OSMR, PRNP, SERPINA1, SERPINC1, VASN
Column: ijms-22-06079.nxml--Gene_Name
Caption: were applied to normalize the glycopeptide ratio for measuring changes in their glycosylation levels (**Table 3**)  List of 22 glycopeptides showing significantly elevated levels in plasma samples of PC patients compared to GS controlsGp bAPOHATRNAZGP1CD14CD163CTSDICAM1IL18BPIL6STLEPRLRG1LUMMMRN1ORM1OSMRPRNPSERPINA1SERPINC1VASN

Paper: PMC8200073
